Paper: PMC11438906
Gene lists read by software from the paper's tables and supplementary files (Rummagene). Names were converted to human gene symbols, whatever the organism studied; row order is not kept.

Column: 42003_2024_6897_MOESM3_ESM.xlsx-Fig_5A-Gene
Genes (50): ACTR3, AIRIM, ARPC2, C5orf46, CARD8, CDH23, CEP135, CLCF1, CRK, CRKL, CYFIP1, DOK2, EGFR, ENO4, FAM180A, FUT4, GAPT, GPC5, HHATL, HRNR, ITGAV, LRRC69, MAPKAP1, MAPKAPK2, MRPL49, MTSS2, NCKAP1, PKN2, POLN, PPP1R12A, PRSS41, RAC1, RAPGEF1, RSU1, SAMD4B, SARAF, SERPINB5, SLC23A1, SMCO1, SP4, SRD5A3, TEAD1, TENT2, TLK1, TLN1, TMEM100, TTC9B, WDR97, YES1, ZNF32

Column: 42003_2024_6897_MOESM3_ESM.xlsx-Fig_5A-Gene_1
Genes (55): ALG6, AMOTL1, ANGPTL5, ARHGEF7, BCAR1, CCDC87, CD248, CEP126, COPG1, CRK, CRKL, CTTN, DLG5, DOCK5, EGFR, FGFR1OP2, FNDC3B, FOSL1, GRB2, GRK2, ILK, ITGB1, ITGB5, KCMF1, KLF5, LIMS1, MARK2, MMP27, MOB4, NCKAP1, PAK2, PC, PCNX3, PKN2, PLEKHB1, PPP1CA, PXN, RAC1, RSU1, SESN3, SLMAP, SPTSSA, TEAD1, TEAD3, TEAD4, TLN1, TM2D2, TNKS2, TP53BP2, TRIO, TYR, UBE2H, VCL, WDR26, ZFP36L1
